Gene lists read by software from the paper's tables and supplementary files (Rummagene). Names were converted to human gene symbols, whatever the organism studied; row order is not kept.

Genes (12): C5 CXCL12 IL2 CCL2 CXCL10 CCL1 CXCL11 CXCL13 CXCL9 CXCL1 TIMP1 IL27
Column: 41467_2020_19764_MOESM6_ESM.xlsx-Fig_6j_and_Suppl_Fig_24a-Unnamed_1

Paper: PMC7689490
